Paper: PMC6752313
Gene lists read by software from the paper's tables and supplementary files (Rummagene). Names were converted to human gene symbols, whatever the organism studied; row order is not kept.

Column: 41436_2019_475_MOESM1_ESM.docx-1-Gene
Caption: shown in Fig. 1b. To assess sample quality, we define a SampleQC (Supplementary Figure **S1**)  Supplementary Material
Genes (11): POLE, TCF4, RET, PRKAG2, COL3A1, PMS2, COL5A1, TGFBR1, APOB, RYR2, CFH
